Paper: PMC12292068
Gene lists read by software from the paper's tables and supplementary files (Rummagene). Names were converted to human gene symbols, whatever the organism studied; row order is not kept.

Column: biomedicines-13-01608.nxml-Table_2-Gene_Symbol
Genes (12): FGA SAA2 ABCF1 KRT10 TPR JUP HSPBAP1 AHSG KRT2 KRT17 VTN APOE
